Paper: PMC7000332
Gene lists read by software from the paper's tables and supplementary files (Rummagene). Names were converted to human gene symbols, whatever the organism studied; row order is not kept.

Column: main.nxml--ABL1
Caption: (14.2%) which reflected the classical recruitment of metastatic patients in including centers (Fig. 1b). **Table 2**  List of genes used for somatic and constitutional analyses. Genes displayed in red are those used for constitutional analysisAURKBBLMCBLCDH1CEBPACTNNA1DPYDERBB3ESR1FANCLFGFR2GATA3GRIN2AIKBKEJAK3KRASMCL1MPLNF1NTHL1PBRM1PMS2PRUNE2RAF1SDHBSMAD2SPENTET2TSC2XRCC2
Genes (31): LCK, PDGFRA, MSH2, NF2, XRCC3, PTCH1, ARAF, SMAD3, TSHR, CHEK1, FGFR3, CCND1, RARA, SDHC, BRAF, MDM2, AXIN1, IKZF1, JUN, GID4, ESR2, NTRK1, CTNNB1, E2F1, SPOP, FBXW7, CDK12, TGFBR2, ERBB4, GRP, POLD1

Column: main.nxml--ABL2
Genes (31): CHEK2, POLE, GSK3A, IL7R, CDK4, MSH6, EZH2, SDHD, SMAD4, RB1, XRCC4, FGFR4, ERCC1, ARFRP1, CCND2, NTRK2, PDGFRB, KAT6A, LRP1B, BRCA1, PTCH2, MDM4, TYMS, THRA, SRC, AXIN2, GLI1, EGFR, FGF10, NFE2L2, CUL1

Column: main.nxml--AKT1
Genes (31): ARID1A, ERCC2, TENT5C, MAP2K1, CUL2, CCND3, RET, PDK1, SMAD5, XRCC5, FLCN, CDK5RAP1, UIMC1, CIC, PTEN, FGF14, BRCA2, NTRK3, SETD2, GSK3B, EP300, AXL, NFKBIA, MED12, MTOR, THRB, INHBA, STAG2, GLI2, PPP2R1A, KDM5A

Column: main.nxml--AKT2
Genes (30): NUP93, CUL3, INPP4A, FLT1, HGF, SMARCA4, CDK6, BAP1, BRIP1, FGF19, GLI3, NKX2-1, MAP2K2, PRDM1, FANCA, RICTOR, TNFAIP3, SF3B1, EPCAM, MEF2B, CCNE1, PGR, ERCC3, PTPN11, VHL, STAT3, MUTYH, KDM5C, XRCC6, ARID2

Column: main.nxml--AKT3
Genes (31): MAP2K3, RNF43, ERCC4, CREBBP, CCN6, BARD1, YES1, DAXX, INPP4B, RAD50, PRKACA, SMARCB1, HRAS, FGF23, TNFRSF14, EPHA2, ASXL1, FANCC, PAK3, MEN1, BTK, PIK3CA, GNA11, KDM6A, FLT3, MYC, STAT4, CDK8, CD79A, SHH, NLRP3

Column: main.nxml--ALK
Genes (30): BCL2, MYCL, RAD51B, MET, ZNF217, FLT4, CDKN1B, FANCD2, PIK3CG, MAP2K4, KDR, CD79B, GNA13, PRKACB, ERCC5, EPHA3, FGF3, HSP90AA1, NOTCH1, CRKL, TOP1, STK11, ATM, SMO, BUB1B, DDR2, IRF4, SKP2, PALB2, ROS1

Column: main.nxml--AMER1
Genes (31): CDC25A, SLC28A1, PIK3R1, PARP1, FGF4, IRS2, RPTOR, ZNF703, NOTCH2, BCL6, EMSY, DICER1, MITF, IDH1, KEAP1, GNAQ, CDKN2A, SUFU, ERCC6, FOXL2, PRKAR1A, WT1, CRLF2, EPHA5, MYCN, TP53, ATR, RAD51C, FANCE, SOCS1, MAP3K1

Column: main.nxml--ANAPC2
Genes (30): MYD88, RUNX1, GNAS, JAK1, PARP2, KIT, MAPK1, ATRX, NPM1, GATA1, TP53BP1, MLH1, SOX10, CDKN2C, SUZ12, CARD11, FANCF, IDH2, FGF6, SLC29A1, ERCC8, DNMT3A, XPO1, EPHB1, BCOR, PRKDC, CSF1R, CDC34, PIK3R2, RAD51D

Column: main.nxml--APC
Genes (30): SPARC, ERBB2, CTCF, CDKN3, CDC73, FGFR1, BCORL1, NBN, NRAS, CBFB, IGF1R, SDHAF2, PMS1, KLHL6, MLH3, AURKA, JAK2, TSC1, GATA2, SMAD1, MAPK3, TERT, PAX5, FANCG, XRCC1, RAD54L, PRSS1, GREM1, DOT1L, ERG

Column: main.nxml--AR
Genes (30): NTHL1, JAK3, FANCL, AURKB, GRIN2A, NF1, MCL1, ERBB3, CDH1, PMS2, CBL, MPL, PRUNE2, CTNNA1, IKBKE, PBRM1, KRAS, RAF1, SPEN, TET2, TSC2, SMAD2, SDHB, GATA3, DPYD, CEBPA, ESR1, XRCC2, FGFR2, BLM
